Paper: PMC13704336
Gene lists read by software from the paper's tables and supplementary files (Rummagene). Names were converted to human gene symbols, whatever the organism studied; row order is not kept.

Column: v1.xml-Table_2-Gene; v1.xml-Table_3-Gene
Genes (26): DDX10, UTP20, SLC39A10, ATAD2, RFC3, CDK2, CBFB, CEP72, NOP58, DKC1, CDK4, XPOT, NUP107, MCM6, SLC22A3, CAD, PUS7, OSBPL3, IPO7, RPGRIP1L, TRIP13, PMAIP1, SLC6A6, CHEK1, CBX3, CEMIP

Column: v1.xml-Table_4-Gene
Genes (22): SLC6A6, TNFSF15, IFT56, LRP8, SLC22A3, GTF2IRD1, MTHFD1L, DDIAS, TRIP13, ETV4, AJUBA, PPM1H, PUS7, TGFBI, RPGRIP1L, ATP11A, OSBPL3, DKC1, CDH3, NFE2L3, CEMIP, SPTBN2

Column: v1.xml-Table_5-Gene
Genes (5): PUS7, RPGRIP1L, SLC22A3, CEMIP, TRIP13
